Gene lists read by software from the paper's tables and supplementary files (Rummagene). Names were converted to human gene symbols, whatever the organism studied; row order is not kept.

Genes (7): F10 F5 F9 F8 F7 F3 ATP5PF
Column: biomimetics-11-00072.nxml-Table_1-F

Genes (10): F2 F10 F12 ATP5PF F7 F5 F11 F9 F8 F3
Column: biomimetics-11-00072.nxml-Table_4-F

Paper: PMC12838938
